Gene lists read by software from the paper's tables and supplementary files (Rummagene). Names were converted to human gene symbols, whatever the organism studied; row order is not kept.

Genes (19): CCL2, CCL25, CCL27, CCL28, CCL3, CCL4, CCL5, CCR5, CXCL10, CXCL12, CXCL16, DLL1, DLL3, DLL4, FASN, HK2, LDHA, PKM, UCP1
Column: oncotarget-08-110426-s002.docx-0-Gene
Caption: CA as previously described [20]. The primers used for quantitative PCR were listed in **Supplementary Table 3**

Paper: PMC5746394
